Paper: PMC10293385 (part 2 of 4)
Gene lists read by software from the paper's tables and supplementary files (Rummagene). Names were converted to human gene symbols, whatever the organism studied; row order is not kept.

Column: 12020_2023_3349_MOESM1_ESM.docx-2-Gene_2
Caption: as an internal reference for gene detection. Primer sequences were shown in Supplementary Table **S1**  Supplementary_Material revised
Genes (1819): AAK1 AARS2 AASDH AASDHPPT AASS ABCB4 ABCB7 ABCC11 ABCD3 ABCE1 ABHD10 ABHD2 ABI1 ABL1 ABLIM1 ACAP2 ACBD3 ACLY ACOT9 ACSL3 ACSM2A ACSS1 ACTR10 ACTR2 ACVR1 ACVR2A ADA2 ADAM10 ADAM17 ADAM30 ADAM9 ADAR ADAT3 ADCY10 ADCY9 ADD3 ADGRG5 ADI1 ADIPOR1 ADNP ADO AFF1 AGAP6 AGFG1 AGL AGO2 AGO3 AGPS AHCYL1 AHCYL2 AHSG AIDA AIMP1 AJAP1 AK2 AK3 AK6 AKAP13 AKIRIN1 AKIRIN2 AKTIP ALAS2 ALDH1A1 ALDH3A2 ALDH4A1 ALDH6A1 ALDH9A1 ALG13 ALG8 ALG9 ALOXE3 AMD1 AMER3 AMZ2 ANAPC16 ANAPC4 ANAPC5 ANG ANK1 ANKMY2 ANKRD12 ANKRD17 ANKRD27 ANKRD28 ANKRD30B ANKRD36B ANKRD49 ANKRD6 ANKRD60 ANO6 ANO8 ANP32A ANP32B ANP32E ANXA11 ANXA4 ANXA5 ANXA7 AP1G1 AP1S2 AP2B1 AP3S1 APC APEX1 APLP2 APOM APOOL APP APPBP2 APPL1 ARB2A ARCN1 ARF3 ARF4 ARF6 ARFGEF1 ARFGEF2 ARFIP1 ARHGAP12 ARHGAP17 ARHGAP21 ARHGAP22 ARHGDIA ARHGDIB ARID1A ARID5B ARIH1 ARL1 ARL15 ARL2BP ARL6IP1 ARL6IP5 ARL8B ARLN ARMC1 ARMCX2 ARMCX3 ARMCX5 ARNT2 ARPC1A ARPC2 ARPC3 ARPC5 ARPP19 ARRDC3 ARRDC4 ARV1 ARX ASAH1 ASAP1 ASCC1 ASCC2 ASCL1 ASCL2 ASH1L ASPH ASPRV1 ATAD1 ATAD2B ATF2 ATF6 ATF7 ATG12 ATG14 ATG5 ATG9B ATL3 ATMIN ATOSA ATP10D ATP11C ATP13A2 ATP13A4 ATP2A1 ATP5F1C ATP5MJ ATP5PF ATP5PO ATP6AP2 ATP6V0C ATP6V0D1 ATP6V1A ATP6V1D ATP6V1E1 ATP6V1G1 ATRAID ATRX ATXN1 ATXN10 ATXN1L ATXN2 ATXN7L3B AUH AUP1 AVIL AVPR1B AWAT1 AZIN1 AZU1 B2M B3GAT2 B3GNT3 BACE2 BANF1 BAZ2B BBX BCAS2 BCL6 BCL6B BCLAF1 BEND4 BET1 BEX3 BEX4 BICDL2 BIRC6 BLOC1S2 BLOC1S6 BLTP2 BMP2K BMPR1A BMPR2 BNIP2 BNIP3 BNIP3L BPGM BPIFB1 BPIFB4 BPTF BRAF BRD1 BRD10 BRD2 BRDT BTAF1 BTBD1 BTF3 BTG1 BTN3A3 BUB3 BZW1 C10orf53 C11orf58 C12orf60 C14orf119 C15orf61 C16orf78 C18orf21 C19orf73 C1D C1GALT1 C1RL C22orf15 C22orf39 C2CD2L C2CD5 C2orf76 C5orf22 C6orf118 C6orf120 C6orf62 C6orf89 C8A CAB39 CACNA1F CACYBP CALCOCO1 CALCOCO2 CALML3 CALU CAMSAP2 CAMTA1 CANX CAP1 CAPN2 CAPNS1 CAPNS2 CAPRIN1 CAPZA1 CAPZA2 CARM1 CASP14 CAST CATSPERH CAV3 CBFB CBLB CBX1 CBX3 CBX5 CCDC157 CCDC182 CCDC186 CCDC28A CCDC43 CCDC47 CCDC59 CCDC70 CCDC81 CCDC86 CCDC92 CCL27 CCNB1IP1 CCNDBP1 CCNG1 CCNG2 CCNH CCNI CCNK CCNL1 CCNT1 CCNYL1 CCT2 CD164 CD46 CD47 CD55 CD59 CD63 CDC16 CDC26 CDC27 CDC40 CDC42SE2 CDC5L CDHR1 CDIPT CDK14 CDK17 CDK2AP1 CDK4 CDKN1B CDS2 CDT1 CDV3 CEACAM4 CEBPZ CELF4 CELF5 CEP120 CEP350 CEP57 CEP63 CEPT1 CERS6 CERT1 CETN2 CETN3 CFAP251 CFAP36 CFC1 CFDP1 CFL2 CFLAR CGGBP1 CHCHD2 CHD6 CHD9 CHIC2 CHMP2B CHMP4B CHMP5 CHP1 CHPT1 CHRAC1 CHST14 CHSY1 CHTF8 CHURC1 CIAO2A CIBAR1 CIMIP5 CIRSR CISD2 CKAP5 CLCC1 CLCN3 CLDND1 CLEC4C CLIC2 CLIC4 CLK1 CLK4 CLNS1A CLOCK CLTA CMPK1 CNBP CNEP1R1 CNMD CNN2 CNOT1 CNOT11 CNOT7 CNOT8 CNTNAP5 COBLL1 COG5 COL25A1 COL7A1 COL9A1 COLQ COMMD3 COMMD6 COPB1 COPB2 COPS2 COPS3 COPS5 COX11 COX16 COX20 COX6C COX7A2 COX7A2L COX7B COXFA4 CPEB2 CPNE3 CPSF6 CPSF7 CRACDL CRB3 CRBN CRCT1 CREB1 CREB3L2 CREBL2 CREBRF CREG1 CRHR2 CRK CRKL CROCC CRYBG3 CRYGB CRYZ CS CSDE1 CSE1L CSGALNACT2 CSNK1A1 CSNK2A1 CSNK2B CSRNP2 CST3 CTBP1 CTBP2 CTDSP1 CTNNA1 CTNNB1 CTSA CTSB CTSO CTSS CTSV CUL4B CUX1 CWC15 CWC25 CWC27 CXCR5 CXCR6 CYB5D1 CYFIP1 CYP1A1 CYP2F1 CYP4F8 CYREN DAD1 DAPK1 DARS1 DAZAP2 DCAF12 DCAF16 DCAF17 DCP1B DCTD DCTN6 DCUN1D4 DDHD2 DDO DDOST DDX17 DDX24 DDX31 DDX3X DDX4 DDX5 DDX6 DDX60L DECR1 DEDD DEDD2 DEFB119 DEGS1 DEK DENND4C DENND5A DENR DERL2 DFFA DHRS2 DHRS3 DHX15 DHX29 DHX36 DHX40 DIABLO DIAPH2 DICER1 DIMT1 DIO1 DLAT DLD DLX2 DMD DMRT3 DMTF1 DNAH10 DNAJA1 DNAJA2 DNAJB11 DNAJB13 DNAJB14 DNAJB4 DNAJB6 DNAJC10 DNAJC14 DNAJC15 DNAJC22 DNAJC7 DNAJC8 DNM1L DNMBP DNTTIP2 DORIP1 DPH3 DPM1 DPP8 DPY19L3 DPY30 DPYSL5 DQX1 DRAM2 DRG1 DROSHA DSG1 DST DSTN DTD1 DUS2 DUSP22 DUSP3 DUT DVL3 DYNC1I2 DYNC1LI1 DYNLL1 DYNLL2 DYNLT3 DYRK1A EAPP EBAG9 ECHDC1 ECHS1 ECI2 ECSIT EDEM3 EEA1 EEF1E1 EEF2 EEIG2 EFCAB14 EFHC1 EFNA2 EFR3A EFR3B EGLN1 EHBP1 EID1 EIF1 EIF1AX EIF1B EIF2A EIF2AK1 EIF2AK2 EIF2D EIF2S2 EIF2S3 EIF3H EIF3J EIF3K EIF3L EIF4B EIF4E3 EIF4G1 EIF4G2 EIF4H EIF5 EIF5B EIPR1 ELF1 ELMO1 ELMO3 EMC2 EMC3 EMC4 EML3 ENO3 ENOPH1 ENOSF1 ENSA ENY2 EOLA2 EPB41L2 EPC1 EPM2AIP1 EPS15 EPS8L1 EPS8L3 ERAP1 ERBIN ERCC1 ERGIC1 ERGIC2 ERH ERLEC1 ERLIN1 ERLIN2 ESCO1 ESD ESF1 ETFA ETFRF1 ETS1 ETV3 EVI2B EWSR1 EXOC1 EXOC8 EXOSC8 FABP6 FAF2 FAM107B FAM111A FAM114A1 FAM117A FAM120A FAM162A FAM163A FAM168A FAM168B FAM171A1 FAM174A FAM199X FAM222B FAM47B FAM8A1 FAR1 FAT2 FBL FBN3 FBP2 FBXL16 FBXL20 FBXL3 FBXL5 FBXO33 FBXO34 FBXO38 FBXO7 FBXW11 FBXW9 FCAR FCHO2 FCN2 FDFT1 FEM1B FEM1C FERRY3 FEZ2 FEZF2 FGF4 FGF5 FHIP2B FIG4 FIP1L1 FKBP15 FKBP5 FKBP7 FLI1 FMNL2 FMR1 FMR1NB FNBP1 FNBP4 FNDC3A FNIP1 FNIP2 FNTA FOXE3 FOXJ3 FOXN1 FOXN2 FOXN3 FOXO3 FOXP1 FREY1 FRMD6 FRS2 FTH1 FTO FTSJ1 FUNDC1 FUNDC2 FUT3 FXYD5 FYTTD1 FZD7 G3BP1 GABARAPL2 GABBR1 GABPB2 GAD2 GALC GALNT1 GALNT17 GAMT GANAB GANC GAPDHS GARIN6 GATAD1 GDE1 GDI2 GDPD2 GFM2 GGPS1 GHITM GIMAP7 GINM1 GINS2 GINS4 GIP GJB3 GJD2 GLG1 GLIPR1 GLO1 GLOD4 GLOD5 GLRX5 GLT8D1 GLUD1 GLUD2 GLUL GMCL1 GMFB GMNN GNA13 GNAI3 GNAQ GNB1 GNB4 GNG10 GNG12 GNG5 GNG7 GNL2 GNPAT GNPDA2 GNS GOLGA4 GOLGA5 GOLGA7 GOLGA8A GOLGA8N GOLGB1 GOLPH3 GOLPH3L GORASP2 GOT2 GP2 GPATCH8 GPBP1 GPCPD1 GPD1L GPD2 GPI GPN1 GPR137B GPR150 GPR55 GPR6 GPRASP1 GPS2 GPX3 GRAMD1A GREB1 GRHPR GRIK3 GRM1 GRSF1 GRTP1 GSE1 GSK3B GSPT1 GSPT2 GSTK1 GSTO1 GTF2A1 GTF2A2 GTF2B GTF2E1 GTF2I GTF3A GTF3C2 GTF3C6 GUCY1A1 GYG1 H1-5 H2AZ1 H2AZ2 H2BC12 H2BC12L H2BC5 H2BC9 HADHA HADHB HAP1 HAPLN3 HAPSTR1 HAT1 HAUS8 HBQ1 HCFC2 HCRTR2 HDGF HDHD2 HEATR1 HEATR5B HEBP1 HECTD1 HECTD3 HECW1 HERC2 HEXB HGD HHLA2 HIBADH HIF1A HIGD1A HIKESHI HIPK1 HIPK3 HLA-C HLX HMBOX1 HMGB1 HMGN1 HMGN2 HMGN3 HMGN4 HNRNPA1 HNRNPA2B1 HNRNPA3 HNRNPAB HNRNPC HNRNPD HNRNPDL HNRNPH1 HNRNPH3 HNRNPK HNRNPR HNRNPU HNRNPUL1 HNRNPUL2 HOOK3 HOXB3 HP1BP3 HPRT1 HR HRH3 HRK HS6ST3 HSBP1 HSD17B11 HSDL2 HSP90AA1 HSP90AB1 HSPA13 HSPBAP1 HSPE1 HTATSF1 HTR1A HYCC1 HYDIN IARS1 IARS2 ICOSLG ID2 IDE IDH1 IER3IP1 IFI16 IFNGR1 IFT22 IFT52 IGDCC3 IGF1R IGF2BP2 IGF2R IGLL1 IGSF10 IGSF3 IKBKB IKBKE IL13RA1 IL1RN IL6ST ILF3 ILK ILRUN IMPA1 IMPACT IMPDH2 INPP5F INPP5J INSIG2 INSM2 INTS12 IPO5 IPO7 IPO8 IQCB1 IQCF5 IQCK IQGAP1 IQGAP3 IRF2 IRF2BP2 IRF2BPL IRX4 ISCA1 ISCU ITFG1 ITGA6 ITGAV ITGB1 ITLN1 ITM2A ITM2B IWS1 JAGN1 JAK1 JAK2 JAZF1 JKAMP JMJD1C KANK3 KANSL2 KARS1 KAT6A KAT6B KAT7 KBTBD2 KCNC1 KCNE1 KCNJ10 KCNK10 KCNK12 KCNK5 KCNS2 KCTD12 KCTD13 KCTD6 KDELR2 KDELR3 KDM2A KDM3B KDSR KGD4 KHDRBS1 KHNYN KIAA0825 KIAA1143 KIAA1191 KIF18B KIF26B KIF5B KISS1R KLF12 KLF3 KLHDC10 KLHDC2 KLHL7 KLHL9 KLK5 KLK6 KMT2A KMT2C KMT2D KMT2E KNG1 KPNA1 KPNA2 KPNA3 KPNA4 KPNA6 KPNB1 KRT40 KRT77 KTN1 KY L1TD1 LAGE3 LAMP2 LAMTOR3 LAMTOR5 LANCL1 LAP3 LAPTM4A LAPTM4B LARP4 LARS1 LARS2 LASP1 LATS1 LBR LDB3 LDHA LDHB LDLRAD3 LDOC1 LEFTY1 LENG8 LEPROT LETMD1 LGALSL LHFPL4 LIFR LIMA1 LIN28B LIN7C LIPA LIPT1 LITAF LIX1L LMAN1 LMAN2 LNPEP LPCAT4 LPIN1 LPP LPXN LRG1 LRP11 LRPPRC LRRFIP1 LRRK2 LRRN2 LRRN4 LRTM1 LSM1 LSM12 LSM14A LSM2 LTAP1 LTB4R LTN1 LUC7L3 LXN LY6G6C LY96 LYLDT1 LYPLA1 LYPLAL1 LYST M6PR MAB21L3 MACF1 MACROH2A1 MAGEB3 MAGED1 MAGI3 MAGIX MAGT1 MAK16 MAML2 MAN2B2 MANBAL MAP1LC3B MAP3K1 MAP3K19 MAP3K4 MAPK1 MAPK14 MAPK1IP1L MAPK9 MAPKAPK5 MAPRE1 MARCKS MARF1 MARVELD3 MAX MAZ MBD3L1 MBNL1 MBNL2 MBTD1 MCC MCM10 MCTP1 MCUR1 MDM4 ME2 MEA1 MED1 MED13 MED13L MED29 MED7 MEF2A MEF2C MEIOC METAP1 METAP2 METTL23 METTL5 MFF MFSD1 MGRN1 MGST3 MIA3 MIB1 MICU1 MICU2 MID1IP1 MIDEAS MIER1 MIMS2 MINDY2 MIP MITD1 MKKS MKLN1 MKRN1 MLF2 MLKL MMADHC MMD2 MMGT1 MMP13 MOB1A MOB1B MOB3A MOCS2 MORC3 MORF4L1 MORF4L2 MPHOSPH8 MPLKIP MPV17 MRFAP1 MRI1 MROH2B MROH9 MRPL1 MRPL18 MRPL3 MRPL30 MRPL33 MRPL42 MRPL49 MRPL51 MRPL9 MRPS10 MRPS15 MRPS21 MRPS6 MTCH1 MTCH2 MTDH MTERF2 MTFMT MTFR1L MTHFD1 MTMR2 MTMR3 MTO1 MTPAP MTUS1 MTX2 MUC2 MUSK MXD3 MXI1 MYCBP2 MYD88 MYL10 MYL11 MYL12A MYL12B MYL2 MYL5 MYO3A MYO5A MYO5C MYO6 N4BP2L2 NAA20 NAAA NAB1 NACA NAE1 NAP1L1 NAPG NARS1 NBDY NBN NBPF1 NBPF20 NCAN NCK1 NCK2 NCOA1 NCOA2 NCOA4 NCOA5 NCOA7 NCSTN NDFIP1 NDFIP2 NDRG3 NDUFA12 NDUFA6 NDUFA8 NDUFAB1 NDUFB1 NDUFB5 NDUFB9 NDUFS1 NDUFV1 NDUFV2 NEDD8 NEK7 NELFCD NEMF NET1 NFAT5 NFIA NFIB NFIC NFKB1 NFU1 NFYB NGRN NHS NIBAN1 NIPA2 NIPAL2 NIPAL4 NIPSNAP2 NIPSNAP3A NKIRAS1 NKTR ODAD4 ODR4 OGA POFUT4 POGLUT3 POLR1H PRXL2A PRXL2B PSME3IP1 PUDP QTGAL RAMAC RCC1L RESF1 RETREG2 RIC1 RIOX2 RMP64 RTL6 RTRAF SACK1F SHFL SHLD2 SHTN1 SLC38A12 SLC49A4 SLC71A1 SOFU1 SPMAP2 SPMIP3 STIMATE TFPT TFR2 TGFB3 TGM1 TGM6 TH THAP3 THAP7 THAP8 THOC1 THOC2 THOC6 THOP1 TICAM1 TICRR TIGD5 TIMM13 TIMM17B TIMM23B TIMM44 TIMM50 TINCR TK1 TLDC2 TLE5 TLE6 TLK1 TLX2 TM4SF1 TM4SF20 TM4SF5 TM6SF2 TM7SF2 TMCC2 TMED1 TMEM101 TMEM102 TMEM108 TMEM114 TMEM121 TMEM129 TMEM131L TMEM132A TMEM132E TMEM134 TMEM135 TMEM141 TMEM151A TMEM151B TMEM160 TMEM161A TMEM170A TMEM175 TMEM177 TMEM178B TMEM179 TMEM184A TMEM184C TMEM186 TMEM190 TMEM196 TMEM198 TMEM200C TMEM221 TMEM238 TMEM243 TMEM25 TMEM254 TMEM255B TMEM270 TMEM38A TMEM40 TMEM50B TMEM53 TMEM59L TMEM62 TMEM63A TMEM63B TMEM63C TMEM65 TMEM86B TMEM87B TMEM8B TMEM92 TMF1 TMIE TMOD3 TMPO TMPRSS5 TMPRSS6 TMT1A TMTC3 TMUB1 TMX1 TMX3 TNFRSF12A TNFRSF13B TNFRSF18 TNFRSF25 TNFRSF4 TNFRSF8 TNFRSF9 TNFSF14 TNIP1 TNK1 TNKS2 TNNI1 TNNT1 TNNT2 TNP1 TNPO2 TOB1 TOGARAM1 TOM1 TOMM40 TONSL TOP3B TOPBP1 TOR1AIP2 TOR2A TOR3A TP53I11 TP53I13 TP53TG5 TP73 TPD52L3 TPGS1 TPM4 TPO TPPP TPSD1 TRA2B TRABD TRABD2A TRADD TRAF2 TRAF5 TRAF7 TRAFD1 TREH TREM2 TRIB2 TRIB3 TRIM11 TRIM13 TRIM15 TRIM17 TRIM31 TRIM38 TRIM44 TRIM46 TRIM5 TRIM50 TRIM54 TRIM62 TRIM63 TRIM69 TRIM72 TRIML1 TRIML2 TRIQK TRMT1 TRMT11 TRMT2A TRMT61A TRMT61B TRMU TROAP TRPC4AP TRPM2 TRPM4 TRPM5 TRPM7 TRPM8 TRPV3 TRPV4 TRPV6 TRUB2 TSC22D4 TSEN15 TSEN54 TSGA10IP TSGA13 TSKS TSLIG2 TSLIG3B TSNARE1 TSPAN10 TSPAN16 TSPAN32 TSPAN9 TSR3 TSSK1B TSSK2 TSSK3 TSSK6 TTC16 TTC36 TTC38 TTC39A TTC7A TTC9B TTI1 TTLL10 TTLL9 TTR TUBA4B TUBA8 TUBGCP3 TULP1 TUSC2 TUT1 TVP23A TWF1 TWF2 TXNL1 TXNRD1 TXNRD2 TYRO3 TYSND1 TYW2 U2AF2 U2SURP UAP1 UBA6 UBAC2 UBALD1 UBAP1L UBASH3A UBE2D1 UBE2J2 UBE2O UBE2V2 UBE2W UBIAD1 UBOX5 UBQLN2 UBR2 UBR3 UBTD1 UBTF UBXN1 UBXN2A UBXN2B UCK1 UCKL1 UCN UCN2 UCN3 UCP3 UEVLD UFSP1 UGCG UHRF2 ULBP3 ULK1 UMOD UNC119 UNC13A UNC13D UNC5A UNC5B UNC79 UNC93B1 UPB1 UPF1 UPK3A UPP1 UQCC2 UROC1 USB1 USHBP1 USP19 USP2 USP22 USP28 USP29 USP4 USP42 USP5 USP8 USPL1 UTF1 UTP18 UTP23 UTP4 UTS2R VAC14 VAMP4 VAPA VARS1 VAV2 VCF1 VCX2 VEZT VGF VILL VMA21 VMO1 VPS13A VPS13C VPS26A VPS36 VPS37D VPS9D1 VRTN VSIG2 VSTM2L VSX1 VTA1 VWA1 VWA5B1 VWA5B2 VWA7 WASHC3 WASHC4 WDR24 WDR25 WDR26 WDR27 WDR38 WDR44 WDR46 WDR47 WDR53 WDR55 WDR5B WDR62 WDR64 WDR7 WDR74 WDR83 WDR87 WDR90 WFDC3 WFDC8 WFIKKN1 WFIKKN2 WNK4 WNT1 WNT11 WNT4 WNT7A WNT7B WNT8B WNT9A WRAP53 WSCD2 WTAP WTIP XAGE3 XPOT XPR1 XRCC1 XRCC3 XRCC5 XRN1 XRRA1 XYLT1 YDJC YES1 YIF1B YIPF6 YJEFN3 YLPM1 YPEL2 YTHDC1 YTHDC2 ZAN ZAP70 ZBED11 ZBTB12 ZBTB17 ZBTB2 ZBTB21 ZBTB22 ZBTB25 ZBTB32 ZBTB34 ZBTB45 ZBTB48 ZBTB7B ZC3H11D ZC3H14 ZC3H15 ZC3H4 ZC3HAV1L ZCCHC14 ZCCHC3 ZCCHC7 ZCCHC9 ZDHHC1 ZDHHC11 ZDHHC12 ZDHHC18 ZDHHC19 ZDHHC20 ZDHHC22 ZDHHC24 ZDHHC6 ZDHHC8 ZFAND6 ZFC3H1 ZFHX2 ZFP3 ZFP62 ZFP64 ZFPL1 ZFPM1 ZFX ZFYVE19 ZFYVE27 ZFYVE28 ZG16 ZGLP1 ZKSCAN2 ZKSCAN3 ZMYM1 ZMYM5 ZMYND10 ZMYND11 ZMYND15 ZMYND19 ZNF114 ZNF124 ZNF14 ZNF143 ZNF146 ZNF182 ZNF19 ZNF195 ZNF205 ZNF212 ZNF217 ZNF219 ZNF23 ZNF236 ZNF253 ZNF273 ZNF276 ZNF277 ZNF282 ZNF292 ZNF302 ZNF304 ZNF316 ZNF324B ZNF326 ZNF335 ZNF341 ZNF354C ZNF358 ZNF414 ZNF425 ZNF428 ZNF429 ZNF44 ZNF444 ZNF446 ZNF467 ZNF469 ZNF48 ZNF500 ZNF506 ZNF507 ZNF517 ZNF524 ZNF529 ZNF548 ZNF550 ZNF556 ZNF558 ZNF562 ZNF571 ZNF576 ZNF579 ZNF585B ZNF598 ZNF616 ZNF619 ZNF644 ZNF646 ZNF653 ZNF654 ZNF664 ZNF668 ZNF671 ZNF672 ZNF683 ZNF688 ZNF696 ZNF71 ZNF710 ZNF74 ZNF740 ZNF746 ZNF770 ZNF771 ZNF775 ZNF777 ZNF780B ZNF782 ZNF787 ZNF789 ZNF793 ZNF837 ZNF839 ZNF853 ZNF91 ZNHIT2 ZNRF4 ZP1 ZSCAN10 ZSCAN2 ZSCAN5A ZSWIM3 ZSWIM4 ZSWIM8 ZW10 ZWILCH ZYG11A

Column: 12020_2023_3349_MOESM1_ESM.docx-2-Gene_3
Caption: as an internal reference for gene detection. Primer sequences were shown in Supplementary Table **S1**  Supplementary_Material revised
Genes (1916): A2M ABCA1 ABCA6 ABCA9 ABCC1 ABCC9 ABHD17C ABHD6 ABI3BP ABLIM3 ACAA2 ACKR1 ACKR3 ACSF2 ACSM3 ACTR3B ADAM33 ADAMTS2 ADAMTS5 ADAMTSL4 ADAP2 ADCY3 ADCY4 ADD1 ADH1C ADH5 ADIPOR2 ADM ADRA2A AEBP1 AFAP1L1 AFTPH AGMAT AGR2 AGTR1 AHNAK AHNAK2 AIM2 AKAP12 AKR1A1 AKR1B1 AKR1C3 AKT3 ALDH18A1 ALDH1A3 ALDH1L2 ALG14 ALG2 ALPL ALX1 AMOTL2 AMPD1 ANGPT1 ANGPTL1 ANGPTL2 ANK2 ANK3 ANKRD29 ANKRD40 ANO1 ANTXR1 ANXA3 AOX1 AP2A2 AP3M1 APBB2 APCDD1 APLNR APMAP APOD APOO AQP3 AQP5 AR ARFGAP3 ARFIP2 ARHGAP18 ARHGAP5 ARHGEF15 ARHGEF28 ARHGEF6 ARMCX1 ARPIN ASAP2 ASPA ATF4 ATG13 ATG4A ATL2 ATP1A1 ATP1A2 ATP1B1 ATP2A3 ATP2B4 ATP5MK ATP6AP1 ATP6V0A4 AXL AZGP1 B3GNT7 BACE1 BARX2 BCKDHB BCL11A BEND7 BEX2 BHMT2 BICC1 BLM BMP1 BNC2 BOLA3 BSPRY BST1 C10orf90 C14orf132 C1QA C1QB C1QC C1R C1S C1orf116 C1orf198 C1orf210 C1orf54 C5AR1 C5orf46 C6 C6orf136 C8orf88 C9orf152 CA2 CACHD1 CADM1 CADM3 CADPS2 CALD1 CALHM2 CAMSAP3 CANT1 CAP2 CAV1 CAV2 CAVIN1 CAVIN3 CBX4 CC2D2A CCDC117 CCDC160 CCDC6 CCDC69 CCDC80 CCL28 CCL5 CCN5 CCNC CCND2 CCR2 CCSAP CD163 CD2 CD209 CD24 CD248 CD27 CD34 CD44 CD5 CD52 CD79A CD81 CD93 CD99 CD99L2 CDC42EP2 CDC50A CDH1 CDH5 CDK2AP2 CDKN1C CDO1 CDON CDS1 CEACAM1 CEACAM6 CELSR1 CELSR2 CFAP221 CFD CFH CHCHD7 CHI3L2 CHMP4C CHRDL1 CHRM1 CHRM3 CHST3 CHST9 CIB1 CLDN10 CLDN4 CLDN5 CLEC14A CLIC6 CLIP4 CLMN CLMP CMKLR1 CMTM6 CNKSR1 CNN3 CNPY2 CNRIP1 CNTFR COBL COL12A1 COL14A1 COL1A1 COL1A2 COL3A1 COL5A1 COL5A2 COL5A3 COL6A1 COL6A2 COL6A3 COL9A2 COL9A3 COLEC12 COPG1 COPS8 COPZ1 CORO1C COX5A CP CPA3 CPD CPE CPEB3 CPED1 CPNE2 CPNE5 CPQ CPXM2 CRACR2A CRACR2B CRELD2 CRISP2 CRTAP CSF1 CSF1R CSGALNACT1 CSN3 CSRP2 CST1 CST2 CST4 CST5 CTBS CTSC CUTA CXADR CXCL10 CXCL17 CXXC5 CYB561 CYGB CYP26B1 CYP39A1 CYP4B1 CYTIP CZIB DAP DBI DBN1 DENND2A DEPTOR DGKA DHTKD1 DIPK2B DMAC1 DMBT1 DNAAF9 DNAJB9 DNAJC1 DNAJC3 DNASE2B DNER DPAGT1 DPM2 DPP4 DSC2 DSG2 DSP DTNB DTX4 DUS1L DUSP1 DYNLT2 ECRG4 EEF1AKMT3 EHD2 EHF EI24 EIF2AK3 EIF4EBP1 ELAPOR1 ELF5 ELL2 ELOC ENPP3 ENTPD3 ENTPD4 EPB41 EPCAM EPPK1 EPRS1 ERG ERG28 ERO1A ERO1B ESAM ESRP1 ETV6 EXPH5 EZR F2RL1 F3 FA2H FABP3 FADS3 FAM171B FAM174B FAM20A FAM3B FBLN2 FBXO16 FCMR FCRL5 FDCSP FEZ1 FGD5 FGF12 FHIP1A FHL1 FKBP10 FKBP11 FLT4 FMO5 FNBP1L FOLR1 FOXC1 FOXQ1 FRK FRMPD3 FXN FXYD1 FXYD3 FZD3 GALNT13 GALNT3 GALNT7 GATA3 GCH1 GCNT2 GET1 GFPT1 GGT5 GK5 GLCCI1 GLTP GLYR1 GMDS GMPR GNPNAT1 GPBAR1 GPIHBP1 GPM6B GPR160 GPRIN3 GRHL1 GRHL2 GSN GSR H2BC15 HACD2 HACD3 HACD4 HERPUD1 HINT1 HIP1R HIPK2 HMGA1 HMGCS2 HS3ST3B1 HSD17B2 HSH2D HSP90B1 HSPA12B HSPA5 HSPB2 HSPB6 HSPB7 HTN1 HYOU1 IDH2 IFNLR1 IGK IGLL5 IGSF11 IKZF3 IL2RG IMP4 INSIG1 INSR IRF6 IRX3 ISG20 ISLR ITGA2 ITGB1BP1 ITGB8 ITIH5 ITM2C ITPR2 ITPRID2 ITPRIPL1 IVNS1ABP JCHAIN JTB JUP KANK2 KCNA3 KCNK6 KDELR1 KIAA0040 KIF21A KIT KLF5 KLHDC8A KLHL6 KMT5B KREMEN1 KRT14 KRT18 KRT23 KRT5 KRT80 KRTCAP3 KSR1 LACRT LAMA4 LARP1 LCN1 LCN2 LDLRAP1 LGALS1 LHFPL1 LIMCH1 LMNA LMO3 LMO4 LNX2 LOXL2 LPO LRATD2 LRBA LRP1 LRRC59 LSR LTBP4 LTF LY9 LYZ LZTS3 MACC1 MACO1 MAL2 MANF MANSC1 MAPK13 MAPK6 MCAM MCFD2 MCTP2 MEDAG MEIS1 MEIS2 MEN1 MEOX1 MFSD6 MGAT4A MICALL1 MIEN1 MKNK2 MLEC MLPH MMP14 MMP16 MMP2 MMP28 MOXD1 MPP7 MPZL2 MRC2 MRGPRF MRLN MRPL40 MRPS33 MS4A1 MSI2 MSMB MUC15 MUC5B MUCL1 MXRA8 MYO5B MYO7A NANS NAPA NCALD NDRG2 NDUFB3 NEBL NECTIN4 NEDD4L NES NEURL1B NFATC1 NFKBIZ NHERF1 NHSL3 NMI NNMT NNT NODAL NOL7 NOL8 NONO NOP58 NOSTRIN NOTCH2 NOTCH4 NPB NPEPPS NPM1 NPR2 NPTN NR1D2 NR2C2 NR2F1 NR3C1 NR3C2 NRDC NRG1 NRIP1 NRP2 NSA2 NSG1 NSMCE4A NSUN7 NT5C2 NT5C3A NT5DC1 NTN4 NUBP1 NUCB2 NUCKS1 NUDT19 NUDT21 NUDT3 NUFIP2 NUP160 NUP42 NUP43 NUP62CL NUS1 NUTM1 NXF1 NXNL1 NXPH3 NXT1 NYNRIN OAS2 OAT OAZ1 OCIAD1 OCIAD2 OCLN ODAM OFD1 OGFOD1 OGFRL1 OGT OMA1 OPRPN OPTN OR10D3 OR2M4 OR8B8 OR8D1 ORC3 ORMDL1 ORMDL2 OSBP OSBPL1A OSBPL8 OSBPL9 OSMR OSTC OXA1L OXR1 P2RY2 P4HB PA2G4 PABPC1 PABPC3 PACRG PADI2 PAEP PAFAH1B1 PAG1 PAIP1 PAIP2 PAIP2B PAK2 PAK6 PALLD PALM PALS1 PAM PAN3 PANK3 PAPOLA PAPSS1 PAQR7 PARK7 PARN PARP6 PARVB PATL1 PAX4 PAX6 PBX1 PBX3 PCBP1 PCBP2 PCDH11X PCDHB8 PCF11 PCGF5 PCM1 PCMT1 PCMTD1 PCNP PCNX1 PCSK5 PCYOX1 PDAP1 PDCD6IP PDE3B PDE4B PDE4D PDGFC PDGFRB PDHA1 PDHB PDIA3 PDIA6 PDILT PDK1 PDK3 PDLIM1 PDP1 PDPR PDS5A PDYN PDZD11 PDZD8 PDZK1IP1 PEBP1 PER2 PERP PEX11B PEX19 PEX2 PEX7 PFDN2 PFKFB3 PFN1 PFN2 PGAM2 PGAP2 PGC PGCKA1 PGLYRP1 PGM3 PGRMC1 PGRMC2 PHACTR2 PHB2 PHF10 PHF12 PHF21B PHF3 PHF5A PHLDA1 PHLPP1 PHYH PIAS1 PICALM PIERCE2 PIF1 PIGF PIGK PIGO PIGP PIGR PIGV PIGX PIK3AP1 PIK3C2A PIK3CB PIK3R1 PIN4 PIP PIP5K1B PIR PITPNA PITPNB PITRM1 PJA2 PKD2 PKD2L2 PKIG PKLR PKN2 PKNOX2 PKP2 PKP4 PLA2G12A PLA2R1 PLAC9 PLCB1 PLCB4 PLEKHA2 PLEKHA5 PLEKHB2 PLEKHH1 PLEKHS1 PLLP PLPBP PLPP2 PLPP5 PLPP6 PLRG1 PLXNA2 PLXND1 PNISR PNMA8B PNOC PNPLA8 PNRC1 PNRC2 PODN POGK POGZ POLA1 POLD1 POLE3 POLI POLR1D POLR1E POLR2C POLR2I POLR2J POLR2K POLR3C POLR3E POM121C POMP PON1 PON2 PON3 POP5 POT1 POU3F1 PPA1 PPCS PPHLN1 PPIB PPIC PPIG PPIL1 PPIL3 PPIL4 PPM1H PPM1K PPM1L PPP1CA PPP1CB PPP1CC PPP1R12A PPP1R14C PPP1R16A PPP1R17 PPP1R1B PPP1R27 PPP1R3B PPP1R8 PPP2R3A PPP2R5C PPP2R5E PPP3CA PPP3CB PPP3R1 PPP4R1 PPP4R2 PPP6C PPT1 PPTC7 PRCD PRDM1 PRDM16 PRDM2 PRDX1 PRDX4 PRDX6 PREB PRELID1 PRELID3B PREPL PRICKLE1 PRKACA PRKACB PRKAR1A PRKAR2A PRKCI PRKCSH PRKD3 PRKDC PRNP PRODH2 PROM1 PROSER1 PRPS1 PRR14 PRR15L PRR30 PRRC1 PRRC2C PRSS16 PRSS22 PRSS36 PRSS53 PRSS8 PRXL2C PSD4 PSG9 PSIP1 PSMA1 PSMA4 PSMB1 PSMB2 PSMB4 PSMC2 PSMC5 PSMC6 PSMD1 PSMD10 PSMD14 PSMD5 PSMD6 PSMD8 PSME1 PSME3 PSME4 PSMF1 PSMG1 PSMG2 PSORS1C2 PTBP3 PTDSS1 PTEN PTER PTGES3 PTGES3L PTGFRN PTGR3 PTK2 PTK7 PTP4A1 PTP4A2 PTPN1 PTPN11 PTPN12 PTPN18 PTPN21 PTPRJ PTPRK PTPRS PTRH2 PTRHD1 PTTG1IP PUM1 PUM2 PWP1 PXDN PXK PXN QSER1 R3HDM2 R3HDM4 RAB10 RAB11B RAB11FIP2 RAB11FIP4 RAB12 RAB14 RAB15 RAB18 RAB1A RAB22A RAB27B RAB2A RAB2B RAB30 RAB3B RAB5A RAB5B RAB5C RAB8A RAB8B RAB9A RABEP1 RABGAP1 RABL3 RAC1 RAD17 RAD21 RAI14 RAI2 RALA RALB RANBP9 RAP1B RAP1GAP2 RAPH1 RARRES2 RASA1 RASA3 RASEF RASSF10 RASSF2 RASSF3 RASSF5 RASSF6 RASSF7 RB1 RB1CC1 RBBP4 RBBP8 RBFOX1 RBIS RBL2 RBM12 RBM15B RBM22 RBM25 RBM26 RBM27 RBM3 RBM39 RBM43 RBM47 RBM5 RBM7 RBM8A RBMXL2 RBP1 RBPJ RBPMS2 RCAN3 RCN1 RCN2 RCN3 RCOR3 RDX RECQL REEP5 REEP6 REPS1 REPS2 RER1 RERE REV3L RGCC RGMB RGR RGS12 RGS5 RHAG RHBDL2 RHOA RHOB RHOBTB3 RHOQ RHOU RIIAD1 RIMS1 RIN2 RING1 RIPK1 RIPK4 RLIM RNASE4 RNASEH1 RND3 RNF10 RNF11 RNF111 RNF114 RNF115 RNF128 RNF13 RNF138 RNF139 RNF144B RNF146 RNF152 RNF19A RNF214 RNF38 RNF39 RNF4 RNF43 RNPC3 RO60 ROBO4 ROCK2 ROS1 RPF2 RPL22 RPL30 RPL31 RPL36AL RPL6 RPL7L1 RPL9 RPN1 RPN2 RPRD1A RPRD2 RPS25 RPS6KB1 RPS6KC1 RPS8 RPUSD4 RRAGA RRAGC RRAGD RRAS2 RRP1B RSF1 RSRC1 RSRC2 RTN2 RTN3 RTN4 RTP3 RUFY2 RUFY3 RUSC1 RWDD2A RWDD2B RWDD4 RXYLT1 RYK S100A1 S100A11 S100A16 S100PBP SACM1L SALL3 SAMD8 SAMD9L SAMHD1 SAP130 SAP18 SAR1A SAR1B SARAF SASH1 SATB1 SAV1 SBF2 SBSN SC5D SCAF11 SCAMP1 SCAMP5 SCARB2 SCD5 SCFD1 SCGB1D1 SCGB1D2 SCGB2A1 SCGB2A2 SCN8A SCNN1G SCP2 SCTR SDAD1 SDC1 SDC3 SDC4 SDCBP SDK2 SDR9C7 SDS SEC11A SEC11C SEC13 SEC14L1 SEC16A SEC23B SEC24A SEC24B SEC31A SEC61A1 SEC61B SEC61G SEC62 SEC63 SECISBP2 SECISBP2L SEH1L SEL1L SEL1L3 SELENOK SELENOS SELENOT SEMA4G SEMA6A SEPHS1 SEPTIN10 SEPTIN12 SEPTIN6 SEPTIN7 SERBP1 SERINC1 SERINC2 SERINC3 SERINC5 SERP1 SERPINA3 SERPINB1 SERPINB12 SERPINB5 SERPINC1 SESN3 SESTD1 SET SETBP1 SETD2 SETX SEZ6L SF1 SF3A1 SF3A3 SF3B1 SF3B4 SFPQ SFSWAP SFT2D1 SFT2D2 SFXN5 SGCE SGCG SGMS2 SH2B3 SH3BGRL SH3BGRL2 SH3BGRL3 SH3BP4 SH3BP5 SH3GLB1 SHANK2 SHB SHISA5 SHOC2 SHROOM3 SHROOM4 SIGLEC15 SIGMAR1 SIKE1 SINHCAF SIPA1L2 SIRT3 SKA2 SKI SKIC3 SKP1 SLAIN2 SLAMF7 SLBP SLC11A2 SLC12A2 SLC13A2 SLC14A1 SLC16A10 SLC16A4 SLC17A5 SLC17A6 SLC17A9 SLC1A1 SLC1A2 SLC1A4 SLC1A6 SLC22A11 SLC22A14 SLC25A12 SLC25A3 SLC25A36 SLC25A43 SLC25A46 SLC25A5 SLC26A2 SLC27A3 SLC28A3 SLC29A1 SLC2A10 SLC30A5 SLC30A7 SLC31A2 SLC33A1 SLC34A2 SLC35A1 SLC35A3 SLC35A4 SLC35B1 SLC35F2 SLC35F4 SLC38A1 SLC38A2 SLC39A11 SLC39A6 SLC39A9 SLC40A1 SLC41A1 SLC41A2 SLC44A1 SLC44A3 SLC46A3 SLC47A2 SLC4A1 SLC4A1AP SLC4A5 SLC50A1 SLC5A1 SLC5A4 SLC5A8 SLC60A1 SLC6A14 SLC6A20 SLC6A5 SLC7A1 SLC7A2 SLC9A1 SLC9A6 SLC9A7 SLFN11 SLFN5 SLIRP SLIT3 SLITRK5 SLK SLPI SLTM SLU7 SMAD1 SMAD2 SMAD5 SMAD9 SMAP1 SMAP2 SMARCA1 SMARCA2 SMARCA5 SMARCAD1 SMARCC1 SMARCD1 SMARCE1 SMCO4 SMCR8 SMDT1 SMIM14 SMIM15 SMIM19 SMIM43 SMPDL3B SMR3A SMR3B SMS SMTN SMURF2 SNAP23 SNRNP27 SNRNP48 SNRPA SNRPD2 SNRPG SNTB2 SNX1 SNX18 SNX19 SNX2 SNX21 SNX3 SNX4 SNX6 SNX7 SNX9 SOAT2 SOD1 SOD3 SON SORL1 SOX10 SOX8 SOX9 SP1 SP110 SPAG16 SPAG9 SPATA20 SPATA25 SPATA31C2 SPATA6 SPATS2 SPCS1 SPCS2 SPCS3 SPEN SPG11 SPG21 SPG7 SPIB SPIN1 SPINK6 SPINT1 SPINT2 SPIRE2 SPOP SPRED1 SPRY2 SPTLC1 SPTSSA SPTY2D1 SQOR SRCIN1 SRGAP1 SRGAP2C SRI SRP14 SRP19 SRP54 SRP72 SRP9 SRPK1 SRPRA SRPRB SRRM1 SRRM2 SRSF1 SRSF10 SRSF11 SRSF3 SRSF4 SRSF5 SRSF6 SRSF7 SS18 SSB SSBP2 SSBP3 SSPN SSR1 SSR2 SSR3 SSR4 SST SSU72 ST13 ST14 ST6GALNAC4 STAG1 STAG2 STAM2 STAP2 STARD7 STAT3 STAT5A STAT6 STATH STAU1 STEAP1 STEAP3 STEAP4 STIM1 STIM2 STK39 STON1 STRAP STT3B STX12 STX16 STX17 STX2 SUB1 SUCLA2 SUCLG2 SUCO SUDS3 SUGT1 SULF2 SULT1A2 SUMF2 SUMO1 SUMO3 SUMO4 SUN1 SUPT16H SUPT20H SUPT4H1 SUPT7L SURF4 SUSD4 SV2B SVEP1 SVIP SVOP SVOPL SWAP70 SYCP1 SYDE1 SYNCRIP SYNE2 SYNE4 SYNPO SYPL1 SZRD1 TAB2 TAB3 TADA2B TAF11 TAF2 TAF6L TAGLN2 TAOK1 TAPBP TARDBP TARS1 TAS1R1 TATDN1 TAX1BP1 TBC1D20 TBC1D23 TBC1D24 TBC1D28 TBC1D30 TBC1D5 TBC1D9 TBCA TBCK TBL1XR1 TC2N TCEAL1 TCEAL3 TCEAL4 TCEAL8 TCF7L2 TCFL5 TCIM TCN1 TCP11L1 TCTA TCTN3 TDP2 TDRD3 TECPR1 TENT5A TENT5C TERF1 TERF2IP TERT TES TESC TEX13B TFAP2A TFAP2C TFCP2L1 TFDP2 TFEB TFF2 TGFB2 TGFBR1 TGOLN2 THAP12 THAP5 THEM4 THOC7 THRB THUMPD1 THYN1 TIA1 TIAL1 TIE1 TIFA TIGD3 TIMM10B TIMM9 TIMMDC1 TINF2 TIPRL TJP1 TJP2 TLCD4 TM2D3 TM9SF2 TM9SF3 TM9SF4 TMA7 TMBIM4 TMBIM6 TMC4 TMCO1 TMED10 TMED2 TMED6 TMEM106B TMEM123 TMEM125 TMEM126B TMEM131 TMEM138 TMEM139 TMEM145 TMEM14A TMEM14B TMEM14C TMEM167A TMEM167B TMEM168 TMEM181 TMEM185B TMEM207 TMEM213 TMEM214 TMEM230 TMEM245 TMEM248 TMEM258 TMEM263 TMEM33 TMEM41B TMEM45A TMEM47 TMEM50A TMEM59 TMEM69 TMEM79 TMEM87A TMEM91 TMEM9B TMPRSS11D TMPRSS13 TMX2 TMX4 TNFRSF11A TNFRSF17 TNFRSF19 TNFSF10 TNFSF13 TNNC1 TNNI2 TNNI3 TNPO1 TNRC6B TNS1 TNXB TOM1L1 TOMM20 TOMM5 TOMM70 TOP1 TOP2B TOPORS TOR1AIP1 TP53AIP1 TPD52 TPD52L1 TPH1 TPI1 TPM1 TPR TPRA1 TPRKB TPRN TRAK1 TRAK2 TRAM1 TRAM2 TRAPPC1 TRAPPC3 TRAPPC8 TRIM10 TRIM2 TRIM21 TRIM22 TRIM29 TRIM33 TRIM36 TRIM4 TRIM41 TRIM52 TRIM61 TRIP11 TRIP12 TRMT112 TRMT13 TRMT1L TRMT5 TRPM1 TRPS1 TRPT1 TRPV5 TRRAP TSC1 TSG101 TSLIG1 TSN TSNAX TSNAXIP1 TSPAN13 TSPAN31 TSPAN33 TSPAN4 TSPAN6 TSPEAR TSPYL1 TSPYL4 TSPYL5 TSTD1 TTC14 TTC17 TTC19 TTC22 TTC23L TTC7B TUB TUBB TUBGCP4 TUFT1 TUG1 TUSC1 TUT7 TVP23B TWIST2 TWSG1 TXLNG TXN TXNDC12 TXNDC15 TXNDC9 TXNIP TYMP TYW3 UBA2 UBA3 UBA5 UBAP1 UBE2A UBE2D2 UBE2D3 UBE2E1 UBE2E2 UBE2E3 UBE2F UBE2G1 UBE2H UBE2J1 UBE2K UBE2L3 UBE2N UBE2Q1 UBE2Q2 UBE2R2 UBE3A UBE4A UBE4B UBL3 UBLCP1 UBN2 UBP1 UBQLN1 UBR1 UBR5 UBR7 UBTD2 UBXN10 UBXN4 UCHL3 UCP1 UFC1 UFD1 UFL1 UFM1 UGDH UGGT1 UGP2 UGT1A1 UGT8 UHMK1 ULBP1 ULBP2 UPF2 UQCRB UQCRC2 URI1 USO1 USP1 USP10 USP11 USP14 USP16 USP26 USP32 USP33 USP34 USP47 USP48 USP53 USP54 USP9X UTP11 UTP20 UTP3 UTRN UXS1 VAMP2 VAMP3 VAMP7 VAMP8 VAPB VBP1 VDAC1 VDAC2 VDAC3 VDR VEGFA VEZF1 VGLL1 VIPAS39 VIPR2 VKORC1 VOPP1 VPS13B VPS29 VPS35 VPS37A VPS51 VPS52 VPS54 VRK2 VSIG10L VTCN1 VTI1B VWA3A VWA5A VWA8 VWCE WAC WARS2 WASF1 WASF2 WASL WBP11 WBP1L WBP4 WDFY1 WDFY3 WDR1 WDR11 WDR36 WDR48 WDR72 WDR75 WDR76 WDR82 WIPF1 WIPF3 WIPI1 WNT10A WNT5A WNT6 WSB2 WWC1 WWC3 WWP1 WWTR1 XAF1 XBP1 XIAP XK XPNPEP2 XPO1 XPO4 XPO6 XYLT2 YAE1 YAP1 YIPF3 YIPF5 YKT6 YPEL5 YTHDF2 YTHDF3 YWHAB YWHAE YWHAG YWHAQ YWHAZ YY1 ZBTB18 ZBTB20 ZBTB33 ZBTB38 ZBTB4 ZBTB44 ZC2HC1A ZC3H13 ZC3H7A ZC3HAV1 ZCCHC13 ZCCHC2 ZCCHC24 ZCCHC8 ZCRB1 ZDHHC16 ZDHHC2 ZDHHC5 ZFAND1 ZFP28 ZFP90 ZFP91 ZFR ZFYVE21 ZFYVE26 ZG16B ZHX1 ZHX2 ZHX3 ZIC4 ZKSCAN1 ZKSCAN8 ZMAT2 ZMAT3 ZMPSTE24 ZMYM4 ZNF106 ZNF12 ZNF121 ZNF148 ZNF189 ZNF207 ZNF22 ZNF221 ZNF229 ZNF24 ZNF260 ZNF275 ZNF281 ZNF296 ZNF337 ZNF33A ZNF33B ZNF383 ZNF43 ZNF445 ZNF460 ZNF512 ZNF559 ZNF584 ZNF587B ZNF600 ZNF615 ZNF621 ZNF623 ZNF639 ZNF641 ZNF652 ZNF655 ZNF675 ZNF697 ZNF706 ZNF750 ZNF83 ZNF843 ZNF852 ZNHIT1 ZNRF3 ZRANB1 ZRANB2 ZSWIM6 ZYG11B
